Gene lists read by software from the paper's tables and supplementary files (Rummagene). Names were converted to human gene symbols, whatever the organism studied; row order is not kept.

Genes (1281): A4GALT, AASS, ABCA3, ABCA5, ABCC1, ABCC3, ABHD12, ACADSB, ACAT1, ACKR4, ACLY, ACOT13, ACOT7, ACSF2, ACSL1, ACSL4, ACSL6, ACTG1, ACTN4, ADA2, ADAM19, ADAM28, ADAM8, ADAMTS2, ADAMTS4, ADCY4, ADD3, ADGRA2, ADGRB3, ADGRE3, ADGRE5, ADGRL3, ADGRL4, ADIPOR2, ADPRH, ADRA2A, ADRB2, AEN, AFAP1, AFAP1L1, AFF3, AIF1, AIFM2, AKAP1, AKAP12, AKIRIN2, AKR1B1, AKT3, ALAS1, ALDH1A3, ALDH1B1, ALDH5A1, ALDH7A1, ALG3, ALYREF, AMIGO1, AMOTL2, AMPD2, AMPD3, ANGPTL2, ANGPTL4, ANKH, ANKRD13D, ANKRD65, ANKS6, ANLN, ANXA1, ANXA2R, ANXA6, AP1M1, AP1S2, APOBEC3G, APOE, APOL2, APOL3, APOL6, APOLD1, AQP3, ARF4, ARHGAP24, ARHGAP29, ARHGAP9, ARHGDIB, ARHGEF28, ARHGEF37, ARHGEF6, ARHGEF9, ARID5A, ARL13B, ARPC1B, ARRB1, ARRDC4, ASCC3, ASPM, ASS1, ASXL3, ATAD2, ATAD3B, ATG4A, ATOSB, ATP1A2, ATP1B1, ATP8B2, AXIN2, B4GALT1, B4GALT2, BACE2, BACH1, BAIAP3, BAK1, BASP1, BATF2, BCL10, BCL2L15, BCL3, BCL6, BHLHE40, BIRC3, BLNK, BLVRA, BMAL1, BMAL2, BMP2, BMP5, BMX, BNC2, BST2, BTG1, BTG3, BYSL, C11orf96, C14orf132, C1QTNF1, C1S, C1orf116, C2CD2L, C3, C4B, C5, C5orf15, CA12, CACNA1I, CACNA2D2, CADM1, CADPS, CALD1, CALHM5, CALHM6, CALR, CAMK1D, CAMK2N1, CAP1, CARD14, CARNS1, CASP1, CASP10, CASP5, CASP7, CASP8, CASS4, CAV1, CAVIN2, CBR1, CCDC134, CCDC14, CCDC152, CCDC171, CCDC191, CCDC28A, CCDC71L, CCDC9B, CCL2, CCL20, CCN1, CCN2, CCN4, CCNA2, CCNB1, CCND2, CCR5, CD109, CD14, CD19, CD274, CD52, CD55, CD74, CD81, CD82, CD84, CDC25B, CDC42BPA, CDC42EP2, CDC42EP4, CDCP1, CDH11, CDK19, CDK2, CDKN1A, CDKN2B, CEACAM1, CEBPB, CEBPD, CELSR1, CEMIP, CEP85L, CFAP44, CFAP69, CFB, CFH, CFI, CFTR, CHGA, CHKA, CHPT1, CHST11, CHST12, CHST2, CHST3, CHSY1, CIB1, CIITA, CIMAP1B, CKAP2, CKAP4, CLDN3, CLDN4, CLEC7A, CLIC2, CLPB, CLTB, CMPK1, CMPK2, CMTM4, CNKSR3, CNN2, CNNM2, CNR1, COL12A1, COL1A1, COL1A2, COL5A1, COL5A2, COL6A5, COL9A2, COQ2, CORO1A, CORO2A, COTL1, COXFA4L3, CP, CPNE7, CPT1A, CPTP, CPXM1, CREB5, CRELD2, CRYAB, CSF3R, CSGALNACT1, CSRNP1, CSRP1, CTDSPL, CTPS1, CTSC, CTSH, CTSK, CTSL, CTSO, CTSS, CXCL1, CXCL14, CXCL16, CXCL2, CXCL5, CXCL6, CXCL9, CYBA, CYBC1, CYBRD1, CYLD, CYP2C18, CYP2U1, CYP4F3, CYP7B1, CYRIA, CYTH3, CYYR1, DAPP1, DBP, DDHD1, DDIT4, DDX60L, DEDD2, DENND3, DENND6B, DEPTOR, DHCR24, DHCR7, DHRS3, DKK3, DLC1, DLL1, DMBT1, DNAH17, DNAH6, DNAJB5, DNALI1, DOCK1, DOCK4, DPY19L1, DPYD, DPYSL3, DRAM1, DSC2, DSE, DSEL, DST, DTX1, DTX3L, DUOX1, DUOX2, DUOXA2, DUSP1, DUSP10, DUSP22, DUSP4, DUSP5, DUSP6, ECH1, ECHDC2, ECT2, EDIL3, EDNRB, EEF2K, EEIG1, EEPD1, EFNA1, EFR3A, EGR1, EHD1, EHD4, EID3, EIF4A1, EIF4EBP2, EIF5A, ELF4, ELK3, ELL2, ELOVL1, EMILIN2, EMP3, ENAH, ENC1, ENDOD1, ENGASE, ENO1, ENO2, ENPP7, ENTPD5, ENTPD7, EPB41L1, EPB41L4A, EPB41L5, EPCAM, EPHA4, EPSTI1, ERAP2, ERBB3, ERRFI1, ETS1, ETS2, ETV7, F2R, F2RL1, F2RL3, F3, FAM110C, FAM117A, FAM117B, FAM167B, FAM171B, FAM227B, FAM234A, FAT2, FAT4, FBLIM1, FBLN1, FBLN2, FBN1, FBXO25, FDFT1, FDPS, FES, FFAR2, FGF9, FGFR2, FGR, FHL2, FKBP5, FLI1, FLNB, FLRT2, FLRT3, FLT3LG, FNDC3B, FOSL2, FOXP2, FRAS1, FRZB, FSCN1, FSTL1, FUT1, FUT8, FXYD5, FYB1, FZD4, G0S2, GAB1, GABRE, GABRP, GADD45B, GALNT2, GAPT, GATM, GBP1, GBP2, GBP4, GBP5, GCA, GCNT3, GDPD5, GLUL, GNAI2, GNB4, GNPNAT1, GOLGA8B, GPATCH4, GPNMB, GPR132, GPR155, GPR4, GPRIN1, GPRIN3, GPSM2, GRAMD1A, GRHL2, GRIA1, GRINA, GRIP1, GTPBP2, GULP1, H1-10, H2BC18, HAPLN3, HCK, HDAC7, HECW2, HEG1, HELZ2, HERC6, HES1, HES6, HHIP, HIBCH, HIF1A, HIVEP2, HIVEP3, HK2, HK3, HKDC1, HLA-E, HLF, HM13, HMCN2, HMGCR, HMGCS1, HOXB7, HOXD4, HPSE, HS3ST3A1, HSD17B11, HSD3B7, HSP90B1, HTRA3, HYAL2, HYDIN, HYI, HYOU1, IBTK, ICAM1, ID4, IDI1, IDO1, IDO2, IER2, IFI27, IFI35, IFI44, IFI44L, IFI6, IFIH1, IFIT2, IFIT3, IFIT5, IFITM1, IFITM2, IFITM3, IFNAR2, IFNGR1, IFNGR2, IFRD2, IGFBP3, IGFBP5, IGSF9B, IL10RB, IL15RA, IL17REL, IL18, IL18R1, IL1R1, IL1RAP, IL2RA, IL32, IL34, IL4I1, IL6R, IL7R, INHBA, INPP1, INPP4B, INSIG1, INTS6L, INTU, IP6K3, IRAG2, IRAK2, IRAK3, IRF1, IRF2BP2, IRF2BPL, IRF6, IRF7, IRF9, IRS1, IRS2, ISG15, ISLR, ITGA2, ITGA5, ITGA6, ITGAX, ITGB3, ITPR1, ITPR2, JAG1, JAK2, JAM3, JCAD, JUN, JUNB, KANK2, KAT2B, KCND3, KCNIP4, KCNK6, KCNMA1, KCTD12, KDELR3, KDM1B, KDM6B, KIAA1217, KIF3C, KIRREL1, KIT, KLF10, KLF11, KLF2, KLF5, KLHDC4, KLHDC8B, KLHL32, KPNA2, KRT18, KSR2, KYNU, LAMA3, LAMA4, LAMB3, LAMC2, LAP3, LATS2, LCA5, LCN2, LCP1, LDB2, LDLR, LDLRAD3, LETM1, LGALS9, LGALSL, LGMN, LHFPL6, LIF, LIPA, LIPG, LITAF, LMNB1, LMO4, LNPK, LNX1, LOC400499, LOXL2, LPAR5, LPCAT3, LRP8, LRPPRC, LRRC27, LRRC32, LRRC59, LRRC8A, LRRN4CL, LSS, LTB, LTBP2, LXN, LYN, LYZ, LZTS1, LZTS3, MAF, MAFF, MAL2, MAN1A1, MANEA, MANF, MAOA, MAOB, MAP3K10, MAP3K5, MAP3K8, MAPKAPK2, MARCKSL1, MASP2, MAST4, MATN2, MCL1, MCOLN1, MCU, MCUB, MDK, MEF2D, MEFV, MFAP4, MFNG, MFSD12, MFSD2A, MICA, MICAL2, MKRN1, MLKL, MLLT11, MMAA, MMAB, MMP1, MMP11, MMP13, MMP19, MMP2, MMP25, MMP3, MMUT, MN1, MOB3A, MON1A, MPP7, MRPL35, MSN, MSTO1, MTF1, MTM1, MTSS1, MTUS1, MUC1, MUC13, MUSK, MVB12A, MVD, MXRA5, MYBBP1A, MYC, MYLK, MYO10, MYO1B, MYOM3, MYRF, NAA10, NAMPT, NANS, NAP1L1, NBR1, NCAPG, NCF2, NCOA7, NDE1, NDRG1, NDRG2, NEBL, NEDD9, NEGR1, NET1, NEURL1B, NFIL3, NFKB2, NFKBIA, NFKBIE, NFKBIZ, NGRN, NHSL2, NIBAN1, NID1, NIPAL4, NKX2-3, NLGN4X, NLRC5, NLRP1, NMI, NMRK1, NNMT, NOMO2, NOP2, NOS2, NOTCH2, NOVA1, NPNT, NPR2, NQO2, NR1D1, NR1H4, NR3C2, NR4A1, NR4A2, NR4A3, NRG1, NRP1, NRROS, NSG1, NT5C3A, NT5DC3, NT5E, NTN1, NUB1, NUSAP1, OAS1, OAS2, OAS3, OAT, OGDH, OLFML2A, ORAI2, OSBP2, OSBPL11, OSBPL8, OSR2, OTUD1, OXCT1, P2RX5, P2RY6, PA2G4, PAICS, PALM2AKAP2, PALMD, PARD6G, PARP12, PARP14, PARP9, PARVB, PBLD, PBX1, PCDH18, PCDH7, PCDHGA11, PCED1A, PCK1, PDCD1, PDCD4, PDE10A, PDE4B, PDE5A, PDGFB, PDGFRA, PDGFRB, PDIA5, PDK4, PDLIM4, PDPN, PDZK1IP1, PEA15, PER1, PER3, PERP, PFAS, PFKFB3, PGAM1, PGF, PGGHG, PGM2L1, PHF11, PHTF1, PIK3AP1, PIK3CD, PIM3, PKDCC, PKM, PKN1, PLAAT4, PLAT, PLAU, PLCH1, PLCL2, PLD4, PLEK, PLEK2, PLEKHG2, PLEKHH1, PLEKHO2, PLIN3, PLK3, PLOD1, PLPP1, PLSCR1, PLXDC1, PLXDC2, PML, PMP22, PNP, POGLUT3, POU2F2, PPARD, PPARGC1A, PPDPF, PPIF, PPM1A, PPM1L, PPP1R15A, PPP1R18, PPP1R3B, PPP1R3F, PPP6R1, PPRC1, PRC1, PRCP, PRDM1, PRDM5, PRDX6, PRELID1, PRELID2, PRICKLE1, PRKACB, PRODH, PROS1, PRR5L, PRRX1, PRSS23, PRSS3, PSMA3, PSMB10, PSMB8, PSMB9, PSME1, PSME2, PSTPIP2, PTAFR, PTGDS, PTGS2, PTK2B, PTMS, PTP4A1, PTPN14, PTPRJ, PTPRU, PTTG1IP, PUS1, PXDN, PXK, QKI, QPRT, QTGAL, RAB11FIP1, RAB15, RAB30, RAB31, RAB37, RAB40B, RAB5B, RACGAP1, RAI14, RALB, RALGDS, RALGPS1, RANGAP1, RASA3, RASGEF1B, RASIP1, RBP5, RCAN1, RCL1, RDH11, RDH13, RELB, RELL1, RETSAT, RFFL, RFTN1, RGCC, RGMB, RGS1, RGS16, RHBDF2, RHOB, RHOC, RHOG, RHOQ, RIGI, RIMS3, RIPK3, RIPOR2, RMND5A, RNF128, RNF149, RNF152, RNF180, RNF19B, RNF213, RNF24, ROBO1, ROBO2, ROR1, ROR2, RORA, RRP1, RRP12, RRP9, RTKN, RTKN2, RTL8C, RUVBL1, S100A11, S100A13, S100A16, S100A9, S1PR1, SAMD4A, SAMD9, SAMD9L, SAMHD1, SASH3, SAT1, SAT2, SATB1, SBNO2, SCARF1, SCARF2, SCD, SCLY, SCN3A, SCP2, SCUBE1, SDC4, SDCBP2, SDK2, SELE, SELENBP1, SELENOP, SEMA3D, SEMA4A, SEMA4B, SEMA5A, SEMA6B, SEMA7A, SERPINB1, SERPINB8, SERPINE1, SERPINF1, SGK1, SGMS2, SGPP2, SH2B1, SH2D3A, SH3BP1, SH3BP4, SH3KBP1, SH3PXD2B, SH3RF2, SH3RF3, SHB, SHE, SHFL, SHISA5, SHISAL1, SIDT1, SIK1, SIPA1L3, SIRPB1, SLAMF6, SLAMF7, SLAMF8, SLC15A1, SLC16A4, SLC22A4, SLC23A3, SLC25A19, SLC25A22, SLC25A28, SLC25A37, SLC26A2, SLC27A4, SLC2A1, SLC2A3, SLC35C1, SLC35D1, SLC36A1, SLC37A1, SLC38A6, SLC39A14, SLC39A7, SLC41A1, SLC43A3, SLC44A1, SLC48A1, SLC4A4, SLC50A1, SLC6A6, SLC7A8, SLC9A2, SLC9A9, SLCO2B1, SLFN5, SLITRK6, SMAD3, SMC2, SMIM14, SMOX, SMTN, SNCAIP, SNX10, SOCS1, SOCS3, SOD1, SOD2, SORBS1, SORBS2, SORCS2, SORL1, SOX6, SOX8, SP100, SP110, SP140, SP140L, SPARC, SPATA1, SPHK1, SPHK2, SPI1, SPINT1, SPPL2B, SPRED1, SPRY2, SPRY4, SPTLC3, SQLE, SQOR, SRGAP1, SRGAP3, SRGN, SRM, SRPRB, SRPX2, SRSF12, SSC5D, STAB2, STAP2, STARD8, STAT1, STAT2, STAT3, STAT4, STAT5A, STC1, STK17B, STK24, STK3, STMN1, STON1, STON2, STS, SULF2, SULT1C2, SUSD6, SYCP3, SYNDIG1, SYT11, SYVN1, TAL1, TAP1, TAP2, TBC1D10C, TBC1D2, TBX2, TCF4, TCIM, TCIRG1, TCN2, TCP11L2, TDO2, TEC, TEF, TENM4, TFAP4, TFDP2, TFPI, TFRC, TGFA, TGFBR3, TGM2, THBD, THBS2, THEMIS2, TIAM2, TICAM1, TIMP3, TINAGL1, TLCD3A, TLE1, TLNRD1, TLR4, TMBIM1, TMC5, TMCO1, TMED3, TMEM106A, TMEM119, TMEM140, TMEM150B, TMEM200C, TMEM59, TMEM63A, TMEM71, TMT1A, TNC, TNFAIP2, TNFAIP3, TNFRSF10A, TNFRSF10B, TNFRSF10D, TNFRSF12A, TNFRSF1A, TNFRSF1B, TNFRSF4, TNFSF11, TNFSF14, TNIP1, TNIP3, TNS1, TOB1, TOM1, TOMM40, TOP2A, TOR4A, TP53INP1, TPBG, TPCN1, TPM4, TPMT, TPRG1L, TPST2, TPX2, TRIB1, TRIB2, TRIM14, TRIM16, TRIM22, TRIM25, TRIM40, TRIM47, TRIM59, TRMT112, TRMT9B, TRPC1, TRPM6, TRPV2, TSC22D3, TSPAN4, TSPAN5, TSPOAP1, TSPYL2, TSPYL5, TTC13, TTC28, TTC9, TTLL11, TTLL12, TUBA1A, TUBA1B, TUBA1C, TUBA4A, TUBB, TUBB4B, TUBB6, TUSC3, TXLNB, TXNRD1, TYROBP, UBE2E1, UBE2L6, UCK2, UGDH, UNC5CL, UPP1, URB2, USB1, USP30, USP38, USP43, USP54, UST, UTP14A, VAMP8, VARS1, VASN, VAT1, VAV3, VCAM1, VCAN, VEGFA, VIM, VNN1, VPS26A, VSIG10, WDR77, WDR81, WIPF1, WLS, WNK3, WSB2, WWC1, XAF1, XDH, YIF1B, YPEL1, ZBED2, ZBP1, ZBTB10, ZC3H12A, ZC3H12B, ZC3H12C, ZC3H12D, ZCCHC14, ZCCHC24, ZEB1, ZEB2, ZHX2, ZKSCAN7, ZNF154, ZNF366, ZNF395, ZNF438, ZNF467, ZNF512B, ZNF518B, ZNF521, ZNF532, ZNF546, ZNF69, ZNF704, ZNF711, ZNF775, ZSCAN18, ZSWIM4, ZYX
Column: mmc2.xlsx-NHBE_PancolonicCD_nplus1_MC-Child
Caption: Supplementary Table 17

Genes (194): ABCC1, ACSF2, ACSL4, ADGRE3, ADGRG3, ADGRG6, ALPL, APOL1, APOL2, ARFGAP3, BATF, BCL2A1, BCL6B, BMAL2, BNIP3L, C1R, C2, C2CD4A, CAPN13, CARD6, CASD1, CCL11, CCL20, CD274, CD38, CD55, CD82, CD93, CDH3, CEMIP, CFB, CFI, CHST2, CHSY1, CLC, CLDN2, CLEC2B, COL1A2, COL4A1, COL5A2, COL6A3, CSF1R, CSF3R, CTLA4, CX3CL1, CXCL1, CXCL10, CXCL2, CXCL3, CXCL6, DAPP1, DNAJB11, DRAM1, DUOX2, DUOXA2, DUSP4, ECT2, EGR1, EGR3, ELL2, ENTPD5, ERG, F2R, FAP, FCGR2A, FFAR2, FGFR3, FIBIN, FOS, FOSB, FUT8, GALNT6, GBP1, GBP4, GBP5, GIPC2, GMDS, GPR160, GRINA, HAPLN3, HGF, HIF1A, HLA-DMA, ICAM1, IDO1, IGFBP5, IGLL5, IL12RB1, IL1B, IL21R, IL4I1, IRF1, IRF4, ITPRIP, KCND3, KDELR3, KDR, KYNU, LAP3, LAX1, LCN2, LILRB2, LMO2, LPCAT1, LRRC19, LYZ, MAD2L2, MAP3K8, MEFV, MMP1, MMP7, MTHFD1L, MZB1, NAMPT, NCOA7, NDRG2, NMI, NNMT, NOS2, OLFM4, OPHN1, OR2I1, ORAI2, OSMR, P3H1, P4HB, PDE10A, PDE4B, PDIA3, PDPN, PDZK1IP1, PFKFB3, PHLDA1, PI3, PIM2, PLAU, PLEK, PLEKHO1, POFUT4, PRDX6, PTGDS, PTGS2, QSOX1, RAMP3, RAPGEFL1, REG1A, REG1B, REG3A, REG4, RMDN2, RRM2, S100A11, S100A8, S100A9, SACK1A, SAMD9L, SBNO2, SEC61B, SELE, SELENBP1, SELP, SERPINB5, SERPINE1, SLC25A37, SLC26A2, SLC2A3, SLC35B4, SLC43A3, SMOX, SOCS1, SOCS3, STRIP2, SYTL1, SYVN1, TENM4, TESC, THBD, THBS2, THY1, TIMP1, TNFRSF10C, TNFRSF12A, TNFRSF9, TNFSF14, TNIP3, TPK1, TYMP, UBE2L6, VNN1, VWF, WARS1, ZBP1, ZNF704, ZNF91
Column: mmc2.xlsx-IBDinf_PancolonicUC_nplus1_MC-Parent
Caption: Supplementary Table 17

Genes (295): ABCA12, ABCA13, ABCC1, ACBD6, ACKR1, ACKR4, ACOT11, ACSF2, ACSL4, ADAM12, ADAMTS4, ADGRE1, ADGRE2, ADGRG3, ADGRG6, AGPAT4, AKAP1, ALOX5, ALPL, ANGPT2, ANK1, AP1S3, APOL1, APOL3, APOLD1, ATP6V1F, B3GNT9, BASP1, BATF, BCL2A1, BMAL2, BNIP3L, BTN3A3, C1R, C2, C2CD4A, C2CD4B, CADM1, CALHM6, CARD14, CARD16, CARD6, CASP4, CASP5, CASS4, CCL11, CCL2, CCL20, CCN4, CD274, CD38, CD55, CD93, CDH3, CEBPB, CEMIP, CEP128, CETP, CFB, CFI, CGAS, CHI3L1, CHN1, CHSY1, CLC, CLDN18, CLDN2, COL23A1, COL6A3, COL6A5, COL9A2, CPXM1, CSF3R, CTHRC1, CTLA4, CTSB, CXCL1, CXCL10, CXCL2, CXCL5, CXCL6, CXCL9, DAPP1, DMBT1, DPYD, DRAM1, DSG3, DUOX2, DUOXA2, DUSP4, EBF3, EGR1, EGR3, EMILIN2, ENTPD5, EPHB1, ETV4, EVA1A, F2R, FAM167B, FAM177B, FAP, FBXO6, FCGR2A, FFAR2, FGR, FIBIN, FILIP1L, FMO3, FN3KRP, FOLH1, FOSB, GABRP, GALNT2, GALNT6, GBP1, GBP2, GBP4, GBP5, GIPC2, GPR160, GPR4, GRINA, HAPLN3, HELB, HGF, HLA-DMA, HOXA6, HPSE, HS3ST1, HTR1D, HTRA3, IDO1, IFIT3, IGFBP5, IGLL5, IL12RB1, IL12RB2, IL15RA, IL1B, IL1RAP, IL2RA, IL4I1, INHBA, IRAK3, IRF1, IRF4, ISX, KCND3, KYNU, LAP3, LCN2, LDLRAD3, LHX4, LIF, LILRB2, LIPG, LLGL1, LMO2, LPCAT1, LPL, LRRC46, LTF, LY6E, LYRM7, LYZ, MAD2L2, MAFF, MAP3K6, MAP3K8, MCUB, ME1, MEFV, MEOX1, MICB, MMP1, MMP19, MMP3, MMP7, MYO7A, NAMPT, NCALD, NFKBIE, NMI, NNMT, NOD2, NOS2, OLFM4, OR2I1, OSMR, OTUB2, P2RY6, PCBP3, PDE10A, PDE4B, PDIA3, PDPN, PDZK1IP1, PFKFB3, PHLDA1, PHLDA3, PI3, PIK3R3, PIM2, PKDCC, PLA1A, PLAU, PLEK, PLK3, POFUT4, POLD3, PRDM1, PRDX6, PRF1, PRUNE2, PTAFR, PTGS2, RAB13, RALGPS2, RAMP3, RASGRP4, REG1A, REG1B, REG3G, REG4, RGS16, RIPK2, RMDN2, RNASE1, S100A11, S100A8, S100A9, S1PR3, SACK1A, SBNO2, SELE, SELENBP1, SELP, SEMA7A, SERPINA1, SERPINA3, SERPINB5, SERPINE1, SESN1, SLC16A2, SLC25A37, SLC2A3, SLC7A5, SMOX, SMTNL1, SOCS1, SOCS3, SORD, SPATS2, SPINK1, SPINK4, SPTB, STAT1, STAT2, STC1, STEAP4, STRA6, STRIP2, STS, TCAF2, TDO2, THBD, THBS2, THY1, TIFA, TIMP1, TNF, TNFRSF10B, TNFRSF10C, TNFRSF9, TNFSF14, TNIP3, TPK1, TRIB2, TRIM17, TYMP, UBE2L6, UNC5CL, VNN1, VNN2, VWF, WARS1, WDR44, XAF1, XKR9, ZBP1, ZC3H12A, ZNF254, ZNF267, ZNF320
Column: mmc2.xlsx-IBDinf_PancolonicUC_nplus1_MC-Child
Caption: Supplementary Table 17

Genes (782): A2M, ABCA4, ABCA5, ABCC1, ABCG2, ACP5, ACSF2, ACSL1, ACVR1B, ACVR2A, ADAM15, ADAM19, ADAM28, ADAM8, ADD3, ADGRA2, ADGRE3, ADGRF5, ADGRL3, ADH1B, ADRB2, AFF3, AHNAK, AHNAK2, AIFM2, AKAP12, ALAS1, ALPL, ALYREF, AMOTL1, ANGPTL2, ANKH, ANO6, ANTXR1, ANXA2, ANXA3, ANXA4, ANXA5, ANXA6, AOC3, AP2B1, APOL1, APOL3, APOL6, AQP3, ARF4, ARFGAP3, ARFGEF3, ARHGAP44, ARHGAP9, ARHGEF9, ARID5A, ARL10, ASAP3, ASPA, ASPN, ASRGL1, ATAD3A, ATG2A, ATIC, ATP1B1, ATP2B4, ATP8B2, AUH, B3GNT7, B4GALNT3, B4GALT1, B4GALT2, B4GALT5, BAIAP2L1, BANK1, BATF2, BCL11A, BCL2A1, BCL3, BEND3, BGN, BHLHE40, BIRC3, BMP2, BST2, BTG3, BZW1, C1R, C1S, C1orf116, C1orf216, C2CD2L, C2CD4A, C3, C6orf132, CALD1, CALR, CAP1, CAPN13, CASD1, CASP1, CASP10, CASP5, CAV1, CC2D1A, CC2D2A, CCDC102A, CCDC14, CCDC69, CCL19, CCL20, CCN1, CCNG1, CCR7, CCT6A, CD180, CD274, CD38, CD4, CD40, CD55, CD74, CD82, CD93, CDC25B, CDCA4, CDCP1, CDH3, CDH5, CDHR1, CDHR2, CEACAM1, CEACAM5, CEMIP, CEP170, CFB, CGN, CHKA, CHST12, CHST2, CHSY1, CIC, CIITA, CKAP4, CLDN12, CLDN3, CLDN4, CLEC14A, CLIC2, CMKLR1, CMTM4, CNKSR3, CNN1, COL12A1, COL17A1, COL1A2, COL23A1, COL3A1, COL4A1, COL4A2, CORO1A, CORO2A, COTL1, COX7B, CPEB4, CPTP, CREB5, CREBRF, CSF2RB, CSF3R, CSRP1, CTDSPL, CTLA4, CTPS1, CTSH, CTSL, CUBN, CXCL1, CXCL10, CXCL14, CXCL2, CXCL3, CXCL6, CYBC1, CYBRD1, CYRIA, DAPP1, DBP, DCHS1, DDIT4, DDX21, DENND5B, DHCR7, DLC1, DNAAF9, DNAJB11, DNMBP, DNMT1, DOK2, DRAM1, DSC2, DST, DTX3L, DUOX2, DUOXA2, DUSP1, DUSP4, DUSP6, DYNLT3, DYSF, EDEM1, EFEMP1, EFNB2, EGR3, EHBP1L1, EIF4EBP2, ELF4, ELL2, EMCN, EMILIN2, ENC1, ENDOD1, ENTPD7, EPB41L4B, EPB41L5, EPHA2, EPHA3, EPHA4, EPHB2, EPHX2, EPS8, EPSTI1, ERRFI1, ETFDH, ETS1, EXPH5, EZR, F2R, F3, FAM110C, FAT4, FBLIM1, FBLN5, FBN1, FBXO34, FCGR2A, FCRL2, FDPS, FEN1, FERMT2, FGD2, FGD3, FGFR2, FGFR3, FGR, FHL1, FHL2, FLI1, FLNA, FLNB, FLRT2, FMNL3, FNDC3B, FOS, FOSL2, FSTL1, FUT8, GABRE, GADD45B, GALK1, GALNT6, GBA1, GBP1, GBP2, GBP4, GBP5, GCNT3, GIPC1, GJA1, GLCCI1, GLP2R, GNA14, GNAI2, GNPTAB, GPNMB, GPSM3, GRINA, GTPBP2, GUCY1B1, HAPLN3, HDAC7, HEG1, HELZ2, HIF1A, HIGD1A, HIVEP2, HK2, HLA-DMA, HLA-DRA, HLA-E, HM13, HMGCS1, HS3ST1, HSPA5, HYOU1, ICAM1, IFI35, IFI44L, IFIT1, IFIT2, IFIT3, IFITM1, IFITM3, IFNGR1, IGFBP3, IGSF3, IKBIP, IL12RB1, IL15RA, IL1B, IL22RA1, IL4I1, IL6R, IL6ST, ING4, INPP1, INSIG1, INTS6L, IRAG2, IRAK2, IRAK3, IRF1, IRF2BPL, IRF7, ISG15, ISG20, ITGA2, ITGA3, ITGA5, ITGA6, ITGA9, ITPR1, ITPRID2, IVNS1ABP, JAK3, JAM2, JOSD1, KCTD12, KDELR3, KIAA1217, KIAA1671, KIF3C, KIRREL1, KNL1, KPNA2, KRT20, KYNU, LAMA4, LAMB3, LAMC1, LAMC2, LAP3, LCA5, LCN2, LCP2, LETM1, LGALS9, LHFPL6, LILRB2, LIMD2, LMF2, LMNB2, LMOD1, LPCAT1, LPCAT3, LRATD1, LRRC19, LRRC59, LRRC8C, LRRK2, LSR, LTB, LYN, MAF, MAFF, MAGI1, MAGI3, MAOA, MAP2K3, MAP3K8, MAPKAPK2, MAVS, MAZ, MCC, MCL1, MCU, MCUB, MDFIC, MDK, MEF2C, MEFV, MEOX1, MEP1B, MET, MFAP4, MFSD2A, MGAT3, MGAT4A, MICAL2, MIDN, MIER3, MIPOL1, MLKL, MMP1, MMP2, MMP7, MRAS, MSI2, MSMO1, MSN, MTHFD1L, MUC1, MUC12, MVD, MX1, MX2, MYBL2, MYLK, MYO10, MYO1A, MYO1B, MYOF, MZB1, NAB2, NAMPT, NBEAL2, NCF2, NCOA7, NDRG2, NECTIN2, NEDD4L, NEURL1B, NFIX, NFKB2, NFKBIA, NFKBIE, NID1, NIN, NLRC5, NLRP1, NNMT, NOP2, NOS2, NOVA1, NPNT, NR1D1, NR1D2, NR1H4, NR2F2, NR4A2, NRG1, NRP1, NT5C2, NT5DC3, NXPE3, OAS2, OAS3, OLFML2A, OPHN1, ORAI2, OSBPL3, OSMR, P2RY6, P3H1, P4HB, PA2G4, PACS1, PADI2, PAPSS2, PARP12, PARP14, PARP9, PBX3, PCDH1, PCDH7, PCK1, PDCD4, PDE4B, PDE5A, PDGFRA, PDIA3, PDPN, PDZK1IP1, PEBP1, PER1, PER3, PFKFB3, PFKFB4, PGF, PHLDA1, PHLDA3, PI3, PIEZO1, PIK3CD, PIK3CG, PIM2, PIM3, PIP4K2A, PKM, PLAT, PLAU, PLCB3, PLCL2, PLEK2, PLEKHG2, PLIN2, PLK3, PLPP1, PML, PMP22, PPARD, PPARGC1A, PPDPF, PPIL1, PPM1F, PPM1L, PPP1R18, PPP1R1B, PPP1R3B, PPP2CB, PPP4R1, PPP6R1, PRCP, PRDM1, PRELID2, PRKAB2, PRKACB, PRNP, PRSS23, PSMB8, PSMB9, PSME2, PSTPIP2, PTAFR, PTGS2, PTPN7, PTPRC, PXDN, PXN, QKI, QSOX1, RAB11FIP1, RAB30, RAB31, RAC2, RALGPS1, RANBP1, RANGAP1, RAPGEFL1, RASIP1, RAVER2, RBM38, RBMS1, RBMS3, RCAN1, RDH11, REC8, RELT, RESF1, RFTN1, RHOC, RHOH, RMDN2, RNF128, RNF149, RNF150, RNF152, RNF213, RORA, RRP1, RRP12, RRP9, RTL5, RUNX3, S100A11, S100A16, S100A8, S100A9, S100P, SACK1A, SAMD9L, SASH3, SAT1, SATB2, SBNO2, SC5D, SDCBP, SDCBP2, SDF2L1, SEC14L1, SEC24D, SEC61A1, SELENOP, SEMA5A, SEMA7A, SERPINB1, SERPINB5, SERPINB8, SERPINE1, SGMS1, SGPP2, SGTB, SH2D3C, SH3BGRL3, SH3KBP1, SH3PXD2B, SH3RF2, SHB, SIPA1L3, SLA, SLAMF6, SLAMF8, SLC12A8, SLC15A3, SLC16A5, SLC20A1, SLC22A23, SLC22A5, SLC25A37, SLC26A2, SLC27A4, SLC2A1, SLC35C1, SLC36A1, SLC37A1, SLC43A2, SLC43A3, SLC7A11, SLC7A7, SLC9A3, SMAD3, SMIM14, SMOX, SOCS1, SOCS3, SOD1, SOD2, SORBS1, SORL1, SOX17, SOX6, SOX8, SP100, SPARC, SPECC1L, SPINDOC, SPTLC3, SQLE, SQOR, SQSTM1, SRGN, SRM, SRPRB, SSBP2, ST6GALNAC1, ST8SIA4, STARD4, STAT1, STAT2, STAT5A, STING1, STON1, STRIP2, STS, STX3, SULF2, SUSD6, SYTL2, SYVN1, TACC3, TAP1, TAPBP, TBX3, TCEA3, TCF4, TCN2, TCOF1, TESK2, TFPI, TGFA, TGM2, THBD, THEMIS2, THY1, TICAM1, TIMP3, TJP2, TLDC2, TLN2, TLNRD1, TM4SF18, TMC5, TMEM127, TMEM204, TMEM47, TMEM98, TNC, TNFAIP3, TNFRSF10B, TNFRSF10C, TNFRSF11B, TNFRSF12A, TNFRSF1B, TNFSF14, TNIP1, TNIP3, TOMM40, TOP1, TP53INP1, TPCN1, TPK1, TPM4, TPRN, TRAFD1, TRIB1, TRIB2, TRIM14, TRIM15, TRIM21, TRIM22, TRIM25, TRIM69, TRPA1, TRPV2, TSHZ1, TSPAN1, TSPAN18, TSPAN5, TTC9, TUBA1A, TUBA1C, TUBB, TUBB4B, TUBB6, TXNDC11, TYMP, UBE2L6, UGP2, UPP1, URB2, USB1, USP54, UST, VARS1, VAV3, VCAM1, VCAN, VIL1, VIM, VIPR1, VNN1, VSIG10, VWA1, WARS1, WIPF1, WNK2, XAF1, XDH, XRN1, YPEL5, ZBP1, ZBTB10, ZC3H12A, ZC3H12D, ZCCHC14, ZDHHC23, ZFHX3, ZFP36L1, ZFTA, ZNF395, ZNF532, ZNF540, ZNF704, ZNFX1, ZSWIM5, ZYX
Column: mmc2.xlsx-NHBE_PancolonicUC_nplus1_MC-Parent
Caption: Supplementary Table 17

Genes (1195): A4GALT, AASS, ABCA7, ABCC1, ABCC3, ABCG1, ACKR3, ACOT9, ACSF2, ACSL1, ACTG1, ACTN4, ACVR1B, ACVR2A, ADAM19, ADAM22, ADAM28, ADAM8, ADAMTS4, ADAMTS9, ADAP1, ADD3, ADGRA3, ADGRB2, ADGRE2, ADGRE3, ADGRE5, ADGRG3, ADH1B, ADRA2A, ADRB2, ADRM1, AFAP1L1, AFF3, AGPAT4, AIF1L, AIFM2, AKAP1, AKAP12, AKIRIN2, ALAS1, ALDH1A3, ALDH2, ALDH5A1, ALPL, ALYREF, AMOTL1, AMPD3, ANGPT2, ANGPTL2, ANGPTL4, ANKH, ANKRD13D, ANKRD36C, ANTXR1, ANTXR2, ANXA1, ANXA2, ANXA3, ANXA6, AP2B1, APOE, APOL1, APOL3, APOL6, AQP1, AQP3, ARAF, ARF3, ARF4, ARFGAP3, ARHGAP27, ARHGAP28, ARHGAP42, ARHGAP8, ARHGAP9, ARHGEF28, ARHGEF40, ARHGEF9, ARID5A, ARL10, ARL5B, ARMC7, ARNT2, ARPC1B, ARSB, ASAP3, ASPA, ASS1, ASTN2, ATAD3A, ATF5, ATG2A, ATOSB, ATP1B1, AUH, B4GALNT3, B4GALT1, B4GALT2, B4GALT5, BAK1, BATF2, BCL11A, BCL2L14, BCL2L15, BCL3, BCL6, BDKRB2, BEND3, BHLHE40, BID, BIRC3, BLNK, BMP2, BMX, BNC2, BOC, BST2, BTG1, BTG2, BTG3, BYSL, BZW1, C14orf132, C1QBP, C1QTNF1, C1R, C1orf116, C2CD4A, C2CD4B, C3, C4B, C6orf132, C8orf33, CACNB3, CAD, CALHM6, CALR, CAPN13, CARD16, CASD1, CASP1, CASP10, CASP5, CASP8, CBLN3, CBR1, CC2D2A, CCDC102A, CCDC134, CCDC14, CCDC152, CCDC30, CCDC71L, CCDC9B, CCL19, CCL20, CCN1, CCN2, CCN4, CCNG1, CCPG1, CCR6, CCR7, CD109, CD14, CD274, CD40, CD40LG, CD55, CD58, CD7, CD74, CD80, CD82, CD93, CD99L2, CDC25B, CDC42EP2, CDCA4, CDCP1, CDH6, CDHR1, CDIN1, CDK19, CDKL1, CEACAM1, CEBPB, CEMIP, CEP126, CEP170, CEP70, CEP72, CERS4, CFB, CFH, CFL1, CGN, CH25H, CHI3L2, CHKA, CHMP1A, CHRAC1, CHST14, CHST2, CHST3, CHSY1, CIC, CIITA, CIPC, CLDN12, CLDN2, CLDN3, CLDN4, CLEC10A, CLEC14A, CLEC17A, CLIC2, CLIP4, CLPB, CMPK2, CMTM4, CNKSR3, CNTNAP1, COL12A1, COL15A1, COL17A1, COL1A2, COL23A1, COL3A1, COL4A2, COL5A2, CORO2A, COTL1, CPEB4, CPXM2, CREB5, CRY1, CSF1, CSF3R, CSGALNACT1, CSGALNACT2, CSRNP1, CSRP1, CTDSPL, CTLA4, CTPS1, CTSC, CTSH, CTSL, CTSO, CXCL1, CXCL10, CXCL14, CXCL16, CXCL2, CXCL5, CXCL6, CXCL9, CYBC1, CYBRD1, CYP2U1, CYP4F3, CYP7B1, CYRIA, CYTH3, DACT1, DAPP1, DBP, DCHS1, DDIT4, DDR2, DDTL, DDX39A, DDX60L, DENND10, DENND5B, DHCR7, DHDDS, DKK3, DLC1, DLG3, DMBT1, DNAH6, DNMT1, DOCK4, DOCK5, DOK4, DRAM1, DSEL, DSG3, DST, DTX3L, DTX4, DUOX2, DUOXA2, DUSP1, DUSP10, DUSP4, DUSP5, DUSP6, DUSP7, DYNLT3, DYSF, EAPP, ECH1, ECSIT, ECT2, EDEM1, EFNA1, EFNB2, EHBP1L1, EHD1, EHD3, EHD4, EIF4A1, EIF4EBP2, ELOVL5, EMILIN2, EMP2, ENDOD1, ENO2, ENOX1, ENPP2, EPB41L4B, EPB41L5, EPHA2, EPHA3, EPHA4, EPHB3, EPS8, EPSTI1, ERF, ERMAP, ERRFI1, ETFDH, ETS1, ETV7, EVA1A, EXPH5, EZR, F2R, F2RL1, F3, FAM107A, FAM110A, FAM110C, FAM120C, FAM124A, FAM167B, FAM186A, FAM20A, FAM20C, FAM219A, FAT2, FAT4, FBLN5, FBXO6, FCGR2A, FDFT1, FDPS, FERMT2, FFAR2, FGD2, FGFR2, FGR, FHL2, FHOD3, FICD, FIGN, FITM2, FKBP11, FKBP5, FLNA, FLNB, FLRT2, FLRT3, FLYWCH1, FMNL3, FNDC1, FNDC3B, FOSL2, FOXF1, FPGS, FTSJ1, FUT2, FUT8, FXYD5, FYB1, G0S2, GAB1, GABRE, GABRP, GALK1, GALNT14, GALNT18, GALNT2, GALNT6, GARNL3, GATM, GBA1, GBP1, GBP2, GBP3, GBP4, GBP5, GGT5, GJA1, GLI1, GLP2R, GLS2, GNPNAT1, GNPTAB, GPD2, GPNMB, GPR4, GRAMD1A, GRHL2, GRINA, GRWD1, GSDMB, GSTM3, GTF2E2, GTPBP1, GTPBP2, GULP1, H2BC18, HAPLN3, HDAC9, HEG1, HELB, HELZ2, HERC6, HIF1A, HIP1, HIVEP2, HIVEP3, HK2, HK3, HLA-DMA, HLA-DRB5, HLA-E, HLA-F, HLF, HM13, HMGCR, HMGCS1, HOXB9, HPSE, HRH2, HS3ST1, HSD17B11, HSD3B7, HSP90B1, HSPA5, HTRA3, HYCC1, HYOU1, IBTK, ICAM1, IDI1, IER2, IFFO2, IFI35, IFI44, IFI44L, IFI6, IFIH1, IFIT1, IFIT2, IFIT3, IFIT5, IFITM1, IFITM2, IFITM3, IFNGR1, IFNGR2, IFT57, IGFBP3, IKBIP, IL12RB1, IL12RB2, IL15RA, IL17REL, IL1B, IL27RA, IL32, IL4I1, IL6R, IL6ST, IL7R, IMPDH1, INHBA, INPP1, INSIG1, INTS6L, IRAG2, IRAK2, IRAK3, IRF2BPL, IRF7, IRF9, IRS2, ISG15, ISG20, ISLR, ISX, ITGA2, ITGA5, ITGA6, ITGA9, ITGAV, ITGB3, ITPR1, ITPRID2, ITPRIP, IVNS1ABP, JAG1, JAK2, JAM2, JOSD1, JUN, KALRN, KATNAL2, KCNH8, KCNK1, KCNMA1, KCNRG, KCP, KCTD5, KCTD7, KDELR3, KIAA1217, KIF3C, KIRREL1, KIZ, KLF2, KLF5, KLHDC8B, KPNA2, LAMA3, LAMB1, LAMB3, LAMC1, LAMC2, LAP3, LARGE2, LAYN, LCA5, LCN10, LCN2, LCP2, LDLR, LDLRAD4, LETM1, LGALS2, LGALS9, LGI2, LHFPL6, LHX4, LIF, LILRB2, LIMD2, LIMK1, LMCD1, LMF2, LMO4, LOC400499, LONRF3, LPCAT1, LPCAT3, LPIN2, LRATD1, LRRC19, LRRC4, LRRC46, LRRC59, LRRC8C, LRRK2, LSAMP, LSS, LST1, LTB, LTBP2, LY75, LYN, LZTS1, MAB21L2, MAF, MAFF, MAGI1, MAGI3, MAML3, MAOA, MAP2K3, MAP3K8, MAP4K4, MAPK11, MAPKAPK2, MASP2, MATN2, MAVS, MAZ, MCC, MCL1, MCUB, MDFIC, MEF2C, MEFV, MEOX1, MET, MFSD2A, MGAT3, MICAL2, MLKL, MLLT11, MMP1, MMP3, MMP7, MMP9, MON1A, MOXD1, MPZL3, MRAS, MSMO1, MSN, MTHFD1L, MTSS1, MTUS1, MUC1, MUC20, MVD, MX1, MX2, MXRA5, MYC, MYCBP2, MYLIP, MYLK, MYO10, MYO1B, MYOF, MYOM3, NAB2, NAMPT, NANS, NBEAL2, NCF1, NCF2, NCS1, NDE1, NDRG2, NEDD4L, NEDD9, NEURL1B, NFIL3, NFIX, NFKB2, NFKBIA, NFKBIE, NFKBIZ, NIBAN1, NID1, NLRC5, NLRP1, NMRK1, NNMT, NOC2L, NOC4L, NOCT, NOMO2, NOP2, NOP56, NOS2, NPAS2, NPC1, NPNT, NR1D1, NR2F1, NR2F2, NR6A1, NRG1, NRIP2, NRP1, NT5C2, NT5DC3, NUP188, NXPE3, OAF, OAS1, OAS2, OAS3, OBSL1, OCIAD2, ODF2, OGDH, OLFM1, OLFML2A, OPHN1, ORAI2, OSBP2, OSBPL3, OSMR, OSR2, OTUB2, P2RY6, P3H1, PA2G4, PACS1, PADI2, PALLD, PALMD, PANK1, PANK3, PAPPA, PARP12, PARP14, PARP16, PARP3, PARP9, PBX1, PBX3, PCDH1, PCDH12, PCDH17, PCDH7, PCK1, PDCD4, PDE3A, PDE4B, PDE5A, PDE8A, PDGFB, PDIA3, PDK4, PDPN, PDZK1IP1, PER1, PER3, PFKFB3, PFKFB4, PGAM1, PGAP6, PGF, PHLDA1, PHLDB1, PHLPP1, PI3, PIK3CD, PIM2, PIM3, PITX1, PKDCC, PKIG, PKM, PLA2G12A, PLA2G2D, PLA2G4F, PLAGL1, PLAT, PLAU, PLCL2, PLEK2, PLEKHG2, PLEKHH1, PLIN2, PLK2, PLK3, PLS1, PLSCR1, PML, PMP22, PNP, PORCN, POU2AF3, POU2F2, PPA1, PPARD, PPDPF, PPIF, PPIL1, PPM1G, PPP1R12B, PPP1R15A, PPP1R1B, PPP1R3B, PPP2CB, PPP4R1, PPP6R1, PRCP, PRDM1, PRDM15, PRELID2, PRF1, PRICKLE2, PRKAB2, PRKACB, PRKCB, PRLR, PRODH, PROS1, PRRT2, PRSS23, PRSS3, PRUNE2, PSMB10, PSMB8, PSMB9, PSME2, PSMG3, PSTPIP2, PTAFR, PTGDS, PTGER4, PTGFR, PTGIR, PTGR2, PTGS2, PTPN13, PTPN7, PTPRC, PTPRE, PUS1, PVR, PXDN, PXK, PXN, QKI, R3HDM4, RAB11FIP1, RAB15, RAB30, RAB31, RAB3IP, RAC1, RAC2, RAI1, RALGDS, RALGPS1, RANGAP1, RAPH1, RARG, RASGRF2, RAVER2, RBMS3, RCAN1, RDH11, REC8, RECQL, REEP3, REG1B, REL, RELB, RELL2, RELT, RFTN1, RGS13, RHBDF2, RHOB, RHOC, RIGI, RIPOR3, RMDN2, RNF128, RNF149, RNF152, RNF213, RNF24, RPS6KA2, RRP1, RRP12, RRP9, RTN4, RTP4, RUNX1, RUNX1T1, RUNX3, S100A11, S100A16, S100A4, S100A6, S100A8, S100A9, S100P, S1PR1, SACK1A, SACK1B, SAMD4A, SAMD8, SAMD9, SAMD9L, SAMHD1, SASH3, SAT1, SATB2, SBNO2, SC5D, SCAI, SCLY, SCN9A, SCRN1, SDC3, SDC4, SEC14L1, SEC61A1, SELE, SELENBP1, SELENOP, SELPLG, SEMA6B, SEMA7A, SERPINA1, SERPINB1, SERPINB5, SERPINB8, SERPINE1, SERPINF1, SERPING1, SERPINH1, SERTAD1, SESN1, SFXN5, SGMS1, SGPP2, SH2D3C, SH3BGRL3, SH3KBP1, SH3PXD2B, SH3RF2, SHB, SHC2, SHFL, SHISA5, SLA, SLAMF6, SLAMF7, SLAMF8, SLC12A8, SLC15A1, SLC16A5, SLC20A1, SLC20A2, SLC22A5, SLC25A13, SLC25A19, SLC25A22, SLC25A23, SLC25A37, SLC26A2, SLC29A1, SLC2A1, SLC35C1, SLC36A1, SLC37A1, SLC38A6, SLC39A14, SLC41A1, SLC43A3, SLC44A2, SLC5A3, SLC7A1, SLC7A11, SLC7A7, SLC7A8, SLC9A3, SLC9A7, SLC9B2, SLFN5, SLITRK6, SMAD3, SMIM14, SMOX, SNPH, SNRPC, SOCS1, SOCS3, SOD1, SOD2, SORBS1, SORBS2, SORL1, SOX17, SOX6, SOX8, SP100, SP110, SP140L, SPARC, SPATA2L, SPINDOC, SPRY4, SPTLC3, SQOR, SQSTM1, SSBP2, ST3GAL1, STARD4, STARD5, STAT1, STAT2, STAT3, STAT5A, STC1, STK10, STON1, STRIP2, STS, SULF2, SV2A, SYT11, SYT15, SYVN1, TAP1, TAP2, TAPBP, TBC1D12, TBC1D2, TBX2, TBX3, TCEA3, TCF4, TCIM, TCIRG1, TCN2, TCOF1, TDO2, TEF, TESK2, TESPA1, TFPI, TGFA, TGM2, THBD, THEMIS2, TICAM1, TIGD1, TIGIT, TIMM17A, TIMP2, TIMP3, TLCD3A, TLE2, TLE3, TLN2, TLNRD1, TLR2, TM4SF1, TM4SF18, TMBIM1, TMC5, TMCO1, TMED3, TMEM109, TMEM127, TMEM161A, TMEM192, TMEM268, TMEM47, TMEM98, TMT1A, TNC, TNF, TNFAIP2, TNFAIP3, TNFRSF10A, TNFRSF10B, TNFRSF10C, TNFRSF10D, TNFRSF11B, TNFRSF12A, TNFRSF1B, TNFSF14, TNFSF15, TNIK, TNIP1, TNIP3, TOMM40, TOP1, TP53INP1, TPCN1, TPK1, TPM1, TPM4, TPMT, TRAFD1, TRERF1, TRIB1, TRIB2, TRIM14, TRIM15, TRIM16, TRIM17, TRIM21, TRIM22, TRIM25, TRIM40, TRIM47, TRIM5, TRIM69, TRMT9B, TRPA1, TRPC6, TRPS1, TSC22D3, TSHZ1, TSPAN11, TSPAN18, TSPAN33, TTC7B, TTC9, TTLL12, TUBA1A, TUBA1B, TUBA1C, TUBA4A, TUBB, TUBB4B, TXLNB, TXNDC11, TXNRD1, TYMP, UACA, UBASH3B, UBE2L6, UCK2, UGDH, UNC5CL, UNC5D, UPP1, URB2, USB1, USP30, USP43, USP54, UST, UTP14A, VARS1, VASP, VAV3, VCAM1, VCAN, VEGFA, VIL1, VIM, VIPR1, VIPR2, VNN1, VSIG10, VWA1, WARS1, WIPF1, WLS, WNT2B, WNT5A, WWC1, XAF1, XDH, XRN1, YARS1, YIF1B, ZBED2, ZBP1, ZBTB10, ZBTB20, ZBTB46, ZC3H12A, ZC3H12B, ZC3H12C, ZC3H6, ZCCHC14, ZDHHC23, ZFHX2, ZFHX3, ZFP3, ZFP36L1, ZFP36L2, ZFTA, ZHX2, ZKSCAN1, ZNF107, ZNF320, ZNF395, ZNF518B, ZNF525, ZNF532, ZNF559, ZNF608, ZNF629, ZNF844, ZNF846, ZNFX1, ZNRF3, ZSWIM4, ZSWIM5, ZYX
Column: mmc2.xlsx-NHBE_PancolonicUC_nplus1_MC-Child
Caption: Supplementary Table 17

Paper: PMC7516468 (part 2 of 9)
